Source: Rummagene, which extracts columns of genes from supplementary tables. Genes are given as human symbols even where the study used another organism, and not in the table's order.

Genes (842): ABHD14A-ACY1, ABHD2, ABHD4, ABHD5, ABI1, ABI2, ABLIM1, ABTB1, ACACB, ACADSB, ACSS1, ACSS2, ADAMTS1, ADAMTS17, ADD2, ADGRG1, ADGRL2, ADPRH, AFG2B, AGO4, AIM2, AK4, AKIP1, AKR1C3, ALAD, ALDH1L2, ALDH6A1, AMACR, AMPD1, AMPD3, ANKMY2, ANKRD13B, ANKRD37, ANKRD44, ANXA11, AP1S2, APAF1, APBA2, APBB1IP, APOL2, APOL3, APOL6, APPL2, AR, ARAP1, ARAP2, ARHGAP12, ARHGAP6, ARHGEF26, ARHGEF38, ARID3B, ARID4A, ARL4C, ARNT2, ARPC5L, ASB2, ASPHD2, ASPM, ATAD3B, ATG16L2, ATOSB, ATP2B4, ATP7A, ATP8A1, ATP9A, BAG1, BATF, BATF3, BAZ1A, BAZ2B, BBC3, BBS2, BCL2, BCL2L11, BCL3, BCL6, BCL9L, BEST3, BHLHE40, BHLHE41, BLNK, BMAL2, BMP8A, BMP8B, BNIP3L, BRD3, BRIX1, BTG3, BTN2A2, BTN3A1, BYSL, C11orf68, C11orf96, C16orf54, C1orf198, C1orf226, C21orf58, CA8, CABLES1, CAMK2G, CARD11, CARS1, CASP10, CASP8, CAT, CAV1, CCDC110, CCDC121, CCDC28A, CCL3, CCL3L1, CCL3L3, CCL4, CCL4L2, CCL5, CCND2, CCNG1, CCNG2, CCR1, CCSAP, CD200R1, CD276, CD44, CD9, CDC25A, CDC25C, CDC42EP4, CDK14, CDKN1A, CDKN1C, CEBPB, CELSR1, CEP57, CEP68, CFH, CFLAR, CGAS, CGN, CHRNB1, CHST11, CHSY3, CIC, CILK1, CIT, CLDN7, CLEC7A, CLIC5, CNOT6L, CNP, COG6, COL18A1, COLGALT2, COMMD3, COMMD3-BMI1, CPEB4, CREB5, CSF1, CTSC, CTU1, CTXN1, CUL4B, CXCR3, CXCR4, CXXC4, CYBC1, CYP1B1, CYTH3, CYTH4, DAAM1, DAPK1, DBP, DCLK2, DDN, DDX21, DENND2B, DENND2C, DENND3, DEPP1, DHTKD1, DHX37, DIP2C, DIPK1A, DISC1, DNAJB4, DNAJC13, DNMT3B, DNTTIP2, DOCK4, DOHH, DOK3, DOP1B, DPH2, DPYSL2, DSE, DTNBP1, DTX3L, DTX4, DUSP1, DUSP2, DUSP5, DYRK3, ECE1, EEIG2, EFEMP1, EHBP1L1, EIF2AK3, EIF4A3, EIF4E3, ELL2, ENC1, ENDOD1, ENPP2, EPAS1, EPB41L1, EPOP, EPOR, ESF1, ESRP1, ETF1, ETV5, ETV6, ETV7, EVI2B, EZH1, F2RL3, FAM117A, FAM149A, FAM169A, FAM222A, FAM89A, FANCB, FAT1, FBXL12, FBXO16, FBXO32, FBXO6, FDXACB1, FECH, FEM1A, FGD4, FGFR1, FHL2, FJX1, FKBP5, FLOT1, FMN1, FNBP1, FNDC3A, FNIP2, FOS, FOSL2, FOXO4, FOXP2, FREM2, FRMD4B, FRMD6, FRY, FZD5, FZD7, GADD45A, GADD45B, GALM, GAS2L3, GATAD2A, GBP1, GCSAM, GEMIN5, GFI1, GFRA1, GIT1, GLIPR1, GLIS1, GLUD2, GNAI1, GNAL, GNAQ, GNAZ, GNB4, GNG7, GNL1, GOLGA8S, GOLGB1, GPATCH11, GPR37, GPRIN3, GRPEL1, GSDMC, GTF2A1, GYG1, HAPLN3, HBEGF, HBP1, HDAC4, HDAC9, HEATR3, HEATR5A, HECA, HECW1, HEG1, HELB, HES1, HES6, HEY1, HIBADH, HIC2, HIPK2, HK2, HLA-E, HMCES, HNRNPAB, HOMER3, HRH2, HS1BP3, HSD17B11, HSDL1, HSPG2, HUNK, HYAL2, HYLS1, ICAM1, IDH1, IFI16, IFI30, IFNGR2, IGF2BP2, IGSF11, IKBKE, IKZF3, IL10, IL13RA1, IL16, IL27RA, IL32, ILDR1, ING4, INPP4A, INTS10, IQGAP3, IRF1, IRF9, ISG20L2, ITGA8, ITGB8, JAK1, JAK3, JAKMIP1, JAKMIP2, JAZF1, JUNB, JUP, KANSL1L, KAT6B, KAZN, KCNH2, KCNJ11, KCNN3, KCTD7, KDM3A, KDSR, KIF3C, KLC4, KLF13, KLF15, KLF16, KLF4, KLF7, KLHDC2, KLHL15, KLHL21, KLHL22, KLHL24, KLHL29, KLHL3, KLHL32, L3MBTL3, L3MBTL4, LACTB, LAIR1, LAT2, LCA5, LCP2, LDAF1, LDHA, LGALS8, LGALSL, LIG4, LMNB1, LOXL4, LPCAT3, LRFN4, LRP8, LRRC14B, LRRC8B, LRTOMT, LTBP1, LXN, LY9, LYAR, MACROD2, MAD2L2, MAFF, MAFK, MAGI1, MAK16, MAMDC2, MAN1C1, MAP2K6, MAP3K6, MAP3K8, MAP3K9, MAP4K2, MAPKAPK2, MARF1, MAT2A, MATCAP2, MBNL2, MBNL3, MCL1, MDP1, ME1, MEI1, MEIS1, MET, METRNL, MEX3D, MFSD2A, MIB1, MIDEAS, MIDN, MIEF2, MINDY2, MLLT3, MLLT6, MMUT, MRTO4, MSC, MTMR10, MVP, MX1, MXD3, MXD4, MYB, MYC, MYCN, MYD88, MYEOV, MYLIP, MYO18A, MYO5B, MYO7A, MYOM2, NAB2, NADK2, NARF, NAV2, NBR1, NCALD, NCK2, NDNF, NECAP1, NECAP2, NECTIN3, NEDD4, NEDD4L, NEDD9, NETO2, NEURL1, NFKBIZ, NIBAN1, NLGN4X, NLRC5, NLRP1, NLRP11, NLRP7, NMI, NOCT, NOL6, NOP16, NOP2, NOP56, NPIPB5, NR1D1, NR3C2, NRAS, NREP, NRG1, NRROS, NT5DC1, NT5E, NTRK3, NUAK2, NUDCD1, NUGGC, NUMBL, NUP35, ODAPH, OMA1, ORAI3, OSBPL1A, OSBPL6, OTUD5, P2RX5, PA2G4, PAIP2B, PAPSS1, PAPSS2, PAQR8, PARP10, PARP14, PARP9, PBX1, PCDH1, PCMTD1, PCNX1, PCYOX1, PDCD1, PDCD4, PDE12, PDE5A, PDGFB, PDIK1L, PDK1, PDK2, PDLIM3, PGAM5, PHACTR1, PHF21A, PIGB, PIGV, PIK3CG, PIK3IP1, PIM2, PIM3, PINK1, PISD, PJA2, PKIA, PLAG1, PLCD1, PLCL1, PLD6, PLEKHA7, PLEKHH3, PLK2, PLK3, PLSCR1, PLXNA2, PLXNA3, PMAIP1, PNO1, PNP, PNRC1, POC1B-GALNT4, POLR1G, POLR3GL, POPDC1, POU2AF1, POU2F2, POU3F2, PPIF, PPOX, PPP1R3B, PPP1R9B, PPRC1, PRDM5, PRICKLE2, PRKAR2B, PRKCE, PROB1, PROS1, PRPS2, PRR15, PRR5, PRR7, PSMB8, PSMB9, PTMS, PTP4A3, PTPN12, PTPN13, PTPN7, PTRH2, PUM3, PUS1, PUS3, PVR, PWP2, R3HDM2, RAB11FIP2, RAB31, RAB5B, RAB8B, RASA4, RASA4B, RASAL2, RASGRP3, RASSF2, RASSF4, RASSF6, RCAN3, RDH10, RELN, RGPD1, RGS1, RGS10, RGS16, RGS2, RHOQ, RHOU, RHPN2, RICTOR, RILPL2, RIOX2, RIT1, RMI2, RND3, RNF103, RNF126, RNF19A, RNF213, RNF24, ROR2, RPF2, RPS6KA3, RPS6KB1, RRAGC, RRAS2, RRP12, RRP1B, RRP9, RRS1, RTP4, RUNX1, RUSC2, S1PR2, SAMD1, SAMD10, SAMD12, SAMD9, SAMD9L, SATB1, SBNO2, SCO2, SDE2, SEMA4B, SEMA7A, SESN1, SESN3, SETBP1, SETMAR, SGK1, SH2D3C, SH3RF3, SIK1, SKI, SKIL, SLAMF6, SLC12A2, SLC12A7, SLC16A6, SLC18B1, SLC19A1, SLC25A15, SLC25A19, SLC25A32, SLC25A42, SLC26A11, SLC26A2, SLC2A3, SLC35A2, SLC35E3, SLC35F1, SLC37A1, SLC37A4, SLC3A2, SLC43A3, SLC44A1, SLC7A5, SLCO4C1, SLFN11, SLX9, SMOC1, SNCAIP, SNN, SNPH, SNTB1, SNX15, SNX30, SOCS3, SOHLH2, SORT1, SOX2, SP110, SP140L, SPATS2, SPSB1, SPTB, SSBP4, ST3GAL6, STARD5, STAT1, STAT3, STAT4, STING1, STK32C, STK38L, STOM, STON2, STX11, STX7, SULF1, SVIL, SWAP70, SYCP3, SYNDIG1, SYNE3, SYNM, SYT1, SYTL2, TAP1, TAP2, TASOR2, TBC1D10A, TBX2, TCAF2, TCEAL1, TDRKH, TEAD1, TEAD4, TENT4B, TESK2, TGFB1, TGFB2, TIGIT, TIMM23B, TIMP1, TLE1, TLE3, TLR6, TMEM129, TMEM184B, TMEM200A, TMEM201, TMEM263, TMEM50B, TMOD1, TMPRSS15, TMT1A, TNFAIP8, TNFRSF12A, TNFRSF21, TNFSF10, TNFSF9, TNRC6B, TNS3, TOM1, TOM1L2, TOMM40, TOP2B, TOR3A, TOX, TPM4, TPPP, TPST1, TRABD2A, TRAF3IP3, TRAFD1, TREML2, TRERF1, TRIB1, TRIM5, TRMT61A, TRPM8, TRPV3, TSC22D1, TSC22D3, TSPAN17, TSPAN33, TTC39C, TTC7A, TUBD1, TUFT1, TWSG1, TXLNA, TXNIP, TYMP, UBASH3B, UBE2L6, UBIAD1, UFSP2, UGT2B15, UGT2B17, ULK1, UNC13B, URB2, USP49, UTP15, VIPR2, VOPP1, VPS37B, VSIR, VWA5A, WARS1, WDR43, WHRN, WIPI1, WNK2, WNT5A, WWC2, XRN1, XRN2, YAF2, YPEL2, YPEL3, YPEL5, YRDC, ZBTB22, ZBTB7C, ZC2HC1A, ZDBF2, ZDHHC14, ZFP36, ZFP36L1, ZFP62, ZFYVE28, ZNF101, ZNF267, ZNF35, ZNF362, ZNF593, ZNF623, ZNF652, ZNF681, ZNF704, ZNF710, ZNF75D, ZNF775, ZNF821, ZNRF1, ZNRF3, ZYG11B, ZYX
Column: BLOODA_ADV-2025-018710-mmc2.xlsx-Supplemental_Table1-Supplemental_Table_1_Genes_upregulated_and_downregulated_after_treatment_with_IL-6_for_4h_in_MM_1S_cells

Paper: PMC13251677
